Paper: PMC13543683
Source: Rummagene, which extracts columns of genes from supplementary tables. Genes are given as human symbols even where the study used another organism, and not in the table's order.

Column: szag079_supplementary_data.docx-1-Unnamed_0
Genes (20): COL3A1 TGFB1 KERA EIF2AK3 BAX LUM POU5F1 DDIT3 NES BCL2 SOX2 TGFB2 SPARC XBP1 TGFB3 ABCG2 CCL2 FN1 ACTA2 PAX6
